Paper: PMC5678572 (part 2 of 2)
Source: Rummagene, which extracts columns of genes from supplementary tables. Genes are given as human symbols even where the study used another organism, and not in the table's order.

Column: 13287_2017_701_MOESM2_ESM.xlsx-Supplemental_table_2-GENE_SYMBOL
Genes (2340): FKBP1A, HDAC4, KRR1, SSR3, CERT1, TBC1D20, MCOLN3, YTHDF1, IRF2BP2, KDM5B, CD93, EDNRB, FBXO11, NDUFB7, EIF1AD, SLC35E2B, CXCR4, DNAJC2, RMND1, KAT6A, FNDC4, MEX3C, UCK1, HIVEP3, SPG11, ECHDC1, AGA, TLR5, TIMP3, SLC38A2, DENND5A, SF3A3, TPPP3, GAL3ST4, RAB34, STYXL1, PIP4P2, DMD, FKBP5, CLASP2, SPRED2, NDRG2, NIPA2, ABCD4, BRF1, CRIP1, ITPRIP, DCAF5, NFE2L2, HSD17B11, FGFBP2, NSUN5, DPP4, DDX54, IGFBP7, THBS2, NDUFA12, TMX4, PUM2, CREB3L2, PFN2, XPNPEP1, SIK1, SPON2, TP53BP1, C1RL, ARPIN, PRKD1, LSG1, PIP4P1, WDR12, AHNAK2, RCHY1, BTBD7, PDLIM3, SAV1, UBA6, DVL1, C22orf39, CTSC, RSL24D1, ALKBH2, NOTCH3, OSBP, USP22, MBOAT7, PTPRK, KPNA3, SDE2, SLFN11, MBD3, RAB5C, SP3, ARSJ, GALNT15, HNRNPU, ETV1, NUAK1, NAGA, PDZD11, LRP12, LUZP1, S100A4, CCDC92, BCL9L, MXRA5, SIN3A, ATL2, SOCS1, PLXDC1, CD69, ARHGAP17, HOXA5, EBPL, LMAN2L, APBB1, CSRNP2, TRMT1, SMARCD3, GTF3C3, VSIR, NEMP1, ZMAT3, CHD1, KRT10, RSRP1, TSPYL4, CILP, RNASE1, DENND4A, STAT5B, ATPAF1, SFRP4, CD74, DHX32, DMXL2, TSPYL1, MPP1, APTX, ANAPC13, ARC, A2M, VTI1B, PPP4R3A, RARRES1, UPK3BL1, CLDN11, ITFG1, HAS2, VPS37B, ASCC3, IGFBP6, DNAJC18, DCTN1, MAGOHB, ZDHHC21, PCNA, BAG1, NFATC2, HSPA6, BLCAP, TBC1D9, MFAP5, KANSL1L, ZNF561, SLC16A1, PAMR1, KMT2D, MKRN1, ZNF335, CD99L2, GLOD4, ABCA8, CYB561, LAMTOR3, DUSP11, SIAH2, SVEP1, ANKRD36B, MAP3K6, HSD17B10, TOLLIP, C1QBP, RORA, BRCA1, NDRG3, PARP6, PHYH, SLC25A23, TBC1D8, TTBK2, SRP68, NUMB, GADD45GIP1, RAPH1, NEDD8, ABCA5, NSMF, MT1X, GRSF1, C6, GALNT4, METTL3, ADAR, RAB6A, MBD2, MARF1, SERPINB9, PTPRD, PUM3, TMEM168, YIPF3, SPIRE1, COL6A3, TMEM9B, CDH13, NFRKB, GRB2, PRDX3, DENND1B, VCF1, TRIM25, CHMP4B, DCUN1D1, MRPL43, PJA2, IRX2, SART3, NIBAN1, ANAPC7, C3orf62, CYTH1, SNX16, FYCO1, MAFB, TNIP2, HOXB7, PEDS1-UBE2V1, SESN1, DENND11, PPP1R14B, KIN, CUL4B, NPC1, TMEM107, JTB, CDC42SE1, YIPF1, TXNL4A, CLEC14A, ARGLU1, IFI6, CCNT1, PARD3, TMCC1, ARHGAP26, PCBD1, CD248, RPS6KA3, NINJ2, STAT2, ORC4, ADAMTS9, TNC, MICOS13, DAP, CTSG, DHX33, NDUFAF1, MBIP, BBS2, DNPEP, TMEM176B, PRDM1, ITGA11, EIF4E3, IFIT2, AFF3, TTC28, COL3A1, HS1BP3, OTUD5, INTS6, DDRGK1, ZNF706, JAG1, FHIP1B, NSMAF, ARFGEF1, UQCRHL, DDX39A, PLA2G12A, GIT1, PRSS23, APBB3, SCLT1, EPM2AIP1, NOB1, FUCA2, MTMR12, NBPF10, LOX, COX5A, KIF16B, SGK1, TMTC1, FREM1, LRRN4CL, HMGCL, UPF3B, AGL, NOC3L, FAM76B, USP45, PLSCR3, RPS19BP1, RBP7, LYZ, TRAM2, NMT2, TBX3, UBR1, GNLY, CCNB1IP1, PTGER3, REXO4, KIAA1755, DOCK7, DUSP2, INTS2, GCLM, SHPRH, OBI1, MIX23, CDC14B, ZHX3, FAM13B, SLC35D2, MAML2, ADNP, MIER3, WIPI1, NAPRT, CD36, SUPT7L, PMAIP1, RBSN, ZER1, TTC7B, TCEAL7, ABCA9, UBE3A, BRD3, KIAA0930, PHF10, NOX4, TEX261, SRGN, PDIA4, RNASEH2C, YWHAG, MRPS28, THRB, NPDC1, PGAM4, KCTD12, RTL8A, ECPAS, TIMCC, PPP1R12C, GPKOW, MEGF6, RELA, VGLL4, MT1G, MINDY3, GNB4, UBE4B, BRWD3, TAF1C, RFX7, ARHGDIB, NAAA, BET1L, EEA1, PPP1CA, IL6, PSMD10, ERCC3, NUDT18, DGCR2, CCL8, TMED7, PATZ1, PDE5A, ADH1A, TNS1, INO80, ULK3, REV1, DONSON, WDFY1, THAP4, LMBRD1, RSBN1, NT5C2, TFCP2, KIAA0319L, COL6A6, ZBTB44, LRBA, ULK2, IMPA1, MKNK1, CYB561A3, TMEM39A, HERC1, NPY1R, MPLKIP, CTDSP2, CAMKK2, PPP3R1, TMCO1, JUNB, FAM180A, ARHGAP21, SYNJ1, SHISA5, DCAF8, FBXL12, MICAL3, MTMR6, CCDC69, ARMCX6, GNB5, PUF60, SAP30, CLDN5, APP, DLG2, RYK, TXNDC12, NMI, BCL2, BIRC3, FABP3, CEMIP2, PERP, TBC1D9B, ITGB1BP1, FABP5, HAND2, ADAMTS4, S100A16, PIGO, SLC35A2, GK5, ALDH1A1, GOLM1, CITED2, WASHC5, NCBP3, CACUL1, PHC2, SURF1, ANKRD27, GSK3A, ID3, ST6GALNAC6, PYGL, ITPK1, PIGP, ADAMTS15, ASPN, CAMK2N1, RABL3, PRG4, PTPN14, PPP4R3B, LMAN2, ENTPD4, COP1, FIGN, WASF1, NXF1, GBA2, HDAC3, MNS1, SRPRA, OSBPL10, EMC1, PPID, MAFG, CCDC167, JMJD4, ZBTB11, SENP7, DDX52, PPIL3, HES1, SIKE1, MINDY1, MEX3D, PTGES, KIF5B, PROS1, ARHGEF3, KDM5A, PPAT, PMEPA1, FECH, RPL7, CDK17, NOTCH2, RNF126, GEMIN8, EDEM2, RFX5, ARRDC3, VGLL3, RFK, CMA1, BACE1, NOMO2, ABHD14B, VCAM1, TRIM23, XBP1, STAT3, RFX3, CIB1, SHQ1, POM121C, TM2D2, SLC18B1, MTIF2, WSB2, TNFAIP3, SUN2, SLC22A17, DCTN3, RILP, CHERP, EPB41L3, NDUFS1, SCAPER, PPTC7, CERK, SGTB, DPY30, TSC22D3, AMT, NFKBIE, LIPE, IFFO1, FYN, ZCCHC10, ALG9, ECHDC2, NUCKS1, SMC6, NUP98, VPS26C, GIT2, GBP3, TWIST1, LYAR, APMAP, KDM7A, MYO18A, ASB3, ETS1, SH3PXD2A, JAZF1, DENND4B, ZMAT1, PAQR3, PCDH9, CTBS, TRERF1, HMGCLL1, UBL7, SEPHS2, SLC19A2, MYLK, ZC3H8, SKAP2, TNFRSF1B, PIGK, LOC728392, ENOSF1, KBTBD2, NSFL1C, COPS5, MDN1, ABCC9, CPSF7, GPBP1L1, ZBTB2, ACLY, SDF2, RPA3, STIP1, SLC12A7, RAPGEF1, YARS1, POLR2E, GGA2, PRKD2, TCEAL8, ERRFI1, ZNF25, CRYL1, TMEM223, CERS5, TCAF1, FNDC1, FH, ACAD11, DNTTIP2, ARHGEF6, TENT5A, SFRP1, CHORDC1, FAM114A2, DHRS3, ADGRF5, MCL1, EDEM3, PPM1F, CNN3, SCARA5, LACTB2, CCL14, M6PR, CEP85L, BNIP2, TTLL7, SIK3, S100A6, KIFAP3, USP33, RBM18, CEP152, MIDEAS, RNF122, CCNI, TRANK1, NCOA6, PAK1, TAF5L, CCDC71L, TM7SF3, EZH2, ADA2, HACL2, ATXN7L3, SUMO3, MOB3C, PRXL2A, TMEM237, PTPN2, TICAM1, CNOT4, ELOVL1, BAZ1B, RRP7A, SEC23A, TGFBRAP1, LAMB1, SPPL3, UBA7, UBE2J1, MRPS16, MIS18BP1, PLA2R1, VSTM4, LIN54, SFRP2, FAM171A1, CRK, TRIR, ENAH, GYS1, RFLNB, CLPTM1L, IFT57, GNPNAT1, ELF2, CLU, MAP3K7, ME3, CRY1, MAGEF1, PDE1A, PI16, CTDNEP1, HCFC1, CP, PDCD10, ENOX2, ALG5, NHSL1, TEX10, MYO1E, ABHD17A, VIRMA, CCDC14, KBTBD3, CALCRL, PPP1R9B, HIVEP2, CCDC43, SUCLG2, GGA3, PLAU, NME7, SUPT4H1, TMEM259, SH3BGRL3, KITLG, PENK, TM4SF1, APH1A, FBN1, METTL16, MS4A6A, CIAO2B, TOMM70, EXT1, PTPRS, PTX3, SLC6A15, CDK4, ATG2B, SARNP, RRAGD, ATP8B4, LYST, SINHCAF, TTF1, PLXND1, RPL10L, SLC5A3, THADA, PUM1, CDC42BPA, ZNF337, ZNF641, LRRC59, CHFR, STEAP4, SEMA6A, GLRX, RETREG3, NCKAP1, RC3H2, PTCH2, CPEB3, SLC35E1, ZFC3H1, THYN1, CTNNAL1, HDIP1, CDK11B, GCC1, RNF130, SHE, TEX2, METTL1, CANT1, ZNF148, CDK6, H2BC12, SAMTOR, LOXL2, ABCB7, RAB28, ATP11C, HAUS4, NUP54, FN1, STARD7, COL5A1, ZFAND2A, WDR91, SLC39A8, CEP89, BTBD1, DSEL, ANTXR2, TTN, SVBP, IRF2BPL, LSS, CLDND2, CFL2, ERO1A, MTOR, ANAPC10, APBB2, IBTK, CCNH, GBE1, DBR1, ATP13A3, RRAS, ENTR1, MYH9, NDUFAB1, LRRC4C, CPXM2, F3, DBN1, NPHP3, MOB3B, STK40, SEMA4C, TP53INP1, FARSA, TRIAP1, MEOX2, AKIRIN2, ANAPC5, CUL2, SHMT1, ANGPT2, ATG2A, CFAP97, PSME3IP1, CDC37, DIS3, SMIM30, KMT5B, PIGS, CTBP1, MED13, IMP3, ZNF622, AMMECR1L, USP48, LRP4, IFFO2, SMAD9, AFF4, PPP4R1, NCOR1, ALDH1A3, HBEGF, HSPD1, USP34, BCOR, ATR, HDHD5, JMJD6, MKS1, ELAVL1, SPART, TP53BP2, NID1, LYSMD3, CTSS, ENPP2, SLC23A2, TRAK2, SURF6, RPS6KA2, PDGFRB, AQR, MBD1, TSR1, ALAD, PIGC, KLHL21, BRAT1, TBX15, FOXO1, CMKLR1, RFX2, ITGB5, RFC1, RIGI, ZNF160, LARGE1, IER5L, ABCA1, ARMC1, LCP2, PID1, CDK2AP2, TUBGCP2, DHRS7, IRX3, OSBPL1A, CRYZ, SRPX, HDHD2, S1PR2, ANKMY2, CHID1, DIAPH1, TRMT1L, RASL12, CPA3, SLC15A4, QTMAN, LYRM4, ZDHHC9, EEIG1, ASAP1, CHM, RPGR, TNNT3, EFS, CPNE1, PBXIP1, ELOC, GABPB1, EIF5A2, MBTD1, MMGT1, GNA13, MOCS2, PRDM4, CD55, OLFML2A, RYBP, CXCL14, FBL, CNOT7, SAMD9, WDFY3, CCL2, EGR3, FBXL3, ARNT, TAF9, MID1IP1, SLC41A3, PTGS2, ZNF394, MTMR2, MYO1D, CDC27, RHEB, SSH1, CLIC2, ZMYM5, UBE2W, CHLSN, CEBPA, CUEDC1, FAT1, ADI1, ZNF529, SERPINE2, FGFR2, ZMYM6, ZNF12, EEF2, CRYAB, CDK19, ACACA, ZNF558, UCP2, TPRA1, ARF4, PDSS2, MSR1, HNRNPH1, QRICH1, C9orf78, USP19, AP4B1, NID2, VWF, PGM2L1, HNRNPLL, EXOC5, LRP6, NUP160, BNIP3, ATP5MF, HYCC2, PLAUR, TMEM185A, DDX59, KIF13B, SLC25A20, CYGB, PPL, GCFC2, PARP1, SLC35F5, PLTP, MCFD2, ALS2, NEK3, TM2D3, USPL1, STK24, DTNBP1, RRAS2, TBC1D2B, DCBLD2, ESCO1, IFIH1, ALG2, SERTAD1, AMMECR1, TAF10, ITPKB, MPDZ, ANXA6, FZD4, C1GALT1C1, CXCL16, COPB1, ZNF318, NGLY1, COG1, TNPO3, TMEM129, TSC22D4, PRPF19, RASA3, HGF, TADA1, TRIL, PCOLCE2, PRR14L, HOXA7, SPTLC2, SETD7, PHC3, VPS35, NFKBIA, TBC1D10B, ADAM17, BIN1, SHROOM1, H4C3, RASSF2, COL8A2, TXNDC9, FZD8, HSPA5, UBAP2, CNPY2, NQO1, SLC40A1, BCL7B, MED6, FNBP1, RAB11FIP2, USP36, SLC10A3, SNRNP200, RFX8, NCEH1, FAM193B, SEC31B, SDR39U1, GLUD1, EYA3, TMEM35B, RCAN1, TUBA1A, WBP2, UGGT2, SNF8, LGR4, PYGO1, HDAC2, CHMP1A, CMBL, BBIP1, TMEM47, URGCP, PRKX, IQSEC2, EZH1, SLC25A13, SMURF2, NUDCD1, AARSD1, SLPI, LTAP1, PBRM1, PREP, MRPS27, SLC17A7, TMEM128, MYOF, HEG1, TNMD, TNFRSF1A, SMARCA1, RRN3, RAPGEF6, GPATCH8, HCLS1, RWDD4, DBT, ACBD6, HSPH1, PIK3C2B, DOK4, FAM107B, ANKLE2, MAP3K12, ACAA1, LANCL1, TPGS2, SLC19A3, UBE2H, CCDC32, GANAB, MRPS30, S100A10, ORC5, UBP1, ACTR1B, NTAN1, LTBP3, PDCL, CHSY1, PAIP1, DERL1, TBX18, COL16A1, DKK2, AASS, ATP1B3, NAPB, XXYLT1, STARD13, IL15RA, PDLIM1, C5orf15, MAPK9, GMFG, TWF1, SAMD9L, UQCRFS1, ASAP3, GPR183, RABAC1, OBSL1, ATRX, TMEM267, FASTKD5, USP12, FRMD4B, MBNL3, SEPHS1, PAPSS1, TSC1, PTBP3, SIL1, ZNF428, DZIP1, MED13L, PITPNA, COL1A2, G0S2, TOPBP1, RAB24, TYMP, GPR153, KPNA1, ZNF302, HEATR5B, MOK, PRICKLE1, ANKRD40, SRSF2, YY1AP1, IL17RD, ZBTB41, IRF2, RARG, PRPSAP1, MEX3B, C17orf58, VSIG10, DRAM2, ATP9A, PGAP1, WDR82, GHDC, MED26, MAP4K3, HIP1, PLEKHG4, SHTN1, PTAR1, SPARC, FEZ2, SCRN2, PHLDA3, RRM2B, COL5A2, HELZ2, PIP4K2A, AKNA, FCGR2A, RIPOR3, PIK3C2A, LCP1, TNPO2, SCMH1, POLDIP3, SUMF1, CADPS2, C7, AGPAT4, CCDC127, GFPT1, PIM2, CDC42EP3, HEATR5A, DPM1, SPTSSA, RASD1, COBLL1, LMOD1, STAB1, ZNHIT6, KIAA0408, ANKRD10, PKD1L2, ABR, SLC25A39, UBE2Q1, RTCB, CYS1, NLRP3, ZNF689, STAM2, HDAC8, ARPP19, NFYB, CLOCK, SPOUT1, ARHGAP32, ATPSCKMT, EFNA5, EFNB2, RRAD, PRMT5, NEK9, STRN, LRRC2, RPS14, LGI4, CD300LG, POP5, ELAPOR2, HLA-DRB5, GNG5, NUCLEOLIN, CDH11, HERC4, WDPCP, STMN3, MCC, RHBDF1, CYP1B1, ELF1, SOS1, PTPRC, B4GALT5, CDK5RAP2, ZZZ3, PLA2G2A, AKT2, CAVIN3, CILK1, MYOC, PLOD2, SKIL, LYVE1, SMARCC2, TDP2, CHKA, RPGRIP1L, THUMPD1, FNBP4, FERRY3, ADAMTS1, INS-IGF2, CPVL, ZNF585A, ABL2, SERPINA3, CEP57, AREL1, LIN7C, LLPH, MRPL21, SLC16A4, GNE, SIGMAR1, IGSF10, EGR2, OSER1, NOP16, AK6, CD2BP2, ACAA2, DLG5, PDIA6, ANKH, C16orf89, CLEC2B, POT1, RELL1, ABHD17B, MEF2C, FTSJ3, GNAQ, RAI2, PHF23, TNFAIP6, AAK1, PARN, ANKRD16, PYCR2, COMMD8, SPAG17, AP1B1, LDOC1, ANGPTL2, SOD2, OSR1, NUP62, LRRC32, RANBP9, GTPBP2, CYP2R1, FBXL17, CCT3, DALRD3, UXT, KATNA1, KATNAL1, KANSL2, PIGF, KRT222, ACOX2, CREBZF, GPRC5B, TBCCD1, SNX14, MCM3AP, AAMP, KANSL3, MGLL, PDRG1, FZD5, FHL2, TMEM220, TIMP1, DPH6, ZC3HAV1, NDUFA10, SERPINB6, KIDINS220, SEMA3A, ACOT9, EBF3, DNAJC14, ELK4, MEAK7, ZNF644, GSS, NINJ1, HDDC2, EFTUD2, ADIRF, NDUFC2-KCTD14, STK17B, RIDA, ADCY6, CDK2AP1, SNX5, LPCAT3, SLC11A2, CARHSP1, GNPTAB, BRWD1, TTC5, FOSL1, AIFM2, KRI1, CNTFR, CPLANE1, DPP8, MUL1, MMS19, GSPT1, ROCK1, MED27, EVA1B, FAM13C, JUP, GOT2, TSLIG1, C1QA, SLC38A10, TMEM41B, BRAP, YIF1A, ELOVL5, PPA1, MAPK3, EIF2AK3, RAB13, HAUS6, CCN2, NEDD9, NUMA1, CDK5RAP1, DNAJB1, RGS10, IFT22, SRI, HNRNPUL2, SELENBP1, CA12, NADK, GPATCH4, XRRA1, ADCY3, CIRSR, CS, NDUFC2, TMEM68, DIMT1, KLF10, CD14, USP37, TOB1, SNRPA1, TRIM37, GAREM1, SERPINE1, NRBP2, SLC39A6, IDH3G, GTF2B, PDGFD, TYROBP, FMO2, RAB2B, CXCL3, RAD1, TBCK, G3BP2, RAB3GAP2, CSAD, CYP26B1, NSL1, TRPM7, RILPL2, ECI1, MRPS33, ILKAP, STAT1, AP3M1, FMO3, TTC39B, CMTM6, PEPD, SLC75A1, GAS1, MYO10, MTUS1, NSMCE4A, FAM20A, ETFDH, COLEC12, PTRH2, GSR, P3H1, COTL1, ANPEP, MRNIP, RAB23, AMPH, TSPYL5, WIZ, EPB41L4A, NDUFAF4, SLC7A8, RBBP7, POGZ, KHSRP, TMEM60, FBXW11, ATP6V1E1, ADGRA3, NCBP2, VOPP1, IDS, PCNX2, THBS1, PITPNB, ADIPOR1, DSTYK, HOXA10, TMEM119, PLD1, UBE2S, ARHGAP6, B2M, SDC4, ARID4B, AP1S2, TCF3, SSU72, B4GALT3, TAGLN2, CST3, TRIM4, CBX1, ALKBH6, SCO2, ASB6, CRLF1, NUP153, SUGP2, KIAA1143, SHARPIN, CLCN7, KIF27, CDKL1, MAP1LC3C, MCM3, ANKRD50, MYO9A, DEPP1, RNF44, CSTF3, FBXW2, AQP1, RARS2, INTS14, ELP1, DNMT1, RGS16, MCM7, STAT6, GNB1, BNC2, COL1A1, RNF103, DGCR6L, OAZ2, MT1E, LPAR1, EFNA1, VPS54, EMCN, HIPK2, BTG3, IFT25, WDR41, ECE1, LMBR1L, SEC24D, CYTH3, SPARCL1, HEBP1, HDAC7, UBQLN1, C1orf198, IGF2BP2, XPO1, ZZEF1, STMN1, POLL, INO80D, PLA2G4C, ORMDL1, PLAGL1, SLC66A2, GFPT2, DNAAF9, ERH, COPZ2, GLA, UQCC1, PSPC1, ATP5MGL, OSBPL5, CCDC80, SRXN1, DNAJB12, CINP, UBTF, CCT8, FILIP1, GLB1L, PHF21A, CYRIA, TPMT, SATB1, ESF1, EIF2B4, CLK2, ZNF266, TARBP1, ILRUN, KDELR3, MEGF9, CLMP, ARHGEF11, ANKRD17, ARHGDIA, GCSH, PCGF2, CLPX, EBF2, LRIG3, HEMK2, TMEM184B, POSTN, FBXO32, CDO1, PRKD3, CNTN3, IL1B, ANGPT1, KLHL15, TAPT1, TRABD2A, SLC37A3, MLLT3, EGLN1, PSME2, FBXO33, PIGN, IPO8, ZFR, PDS5A, ARL4C, EAPP, BBS10, TNFSF14, PSIP1, PRTFDC1, USP32, SREBF1, SLC9A1, EFEMP2, GCH1, S100A14, DEDD2, IGDCC4, SBF2, ZDHHC7, HERPUD2, DUSP16, TFIP11, SEMA3G, GBP4, RIT1, CWF19L2, PLAGL2, SH3PXD2B, TMLHE, MRPL14, PRKAG1, SERP1, HNRNPC, OGN, CKAP4, ITGA7, CNPPD1, CBLB, MEIS2, CMC2, ALDOC, TJP1, MITD1, SEMA3C, YPEL3, ACKR3, FERMT2, MLXIPL, ALDH6A1, PEX1, HPS1, UBXN1, SPRY4, TP53I3, NCKAP5L, TIMP4, RND1, DPP7, ATAD2B, EIF4E, MCRIP1, PURB, MMP24OS, DDT, FZD6, GCLC, GOPC, NDN, FBXO42, OSTM1, CCBE1, SYNJ2BP, SFPQ, EPB41L2, LEO1, NUP88, CCDC112, PIK3IP1, PCBP4, PLEKHH3, MFGE8, IDH3B, GLB1, LTBP2, GPS2, CSNK1D, CLASP1, BHLHE41, TBC1D16, FAM120AOS, XPA, FAM222B, INIP, TRIM47, SRSF7, UHMK1, POU6F1, ADSS2, ZCRB1, ANKRA2, BCHE, SACS, ZXDC, SYVN1, EMC3, SFXN4, VEGFD, SRSF9, FBXO30, PSMG3, DIP2C, C1orf52, SHOX2, RNFT1, ANXA5, STK10, HUWE1, ATP2B1, JPT1, MORC2, CYP51A1, C9orf72, NT5C3A, CHMP4A, CALCOCO1, MAP3K11, ALDH7A1, ABHD3, USF3, VPS39, CNOT6L, COPRS, C2orf68, BUD13, CAPRIN2, ZSCAN18, ZNF566, EIF4ENIF1, GUCD1, MAN2B1, C8orf88, IVNS1ABP, AKT1S1, ALDH18A1, ZNF704, SVIP, NELFA, SMG1, CASK, F13A1, FAM107A, IRAK1, PDCD2, POLG2, PHLPP2, NCALD, PLIN3, NVL, MFRP, PLXNA4, DNAAF2, SPOCK1, DDX6, ABI3BP, CLN3, RAB30, ZHX1, HSD11B1, XYLT1, IWS1, NOL8, SLC25A28, BICD2, HDGF, GPCPD1, SRPK1, OLFML2B, AMIGO2, HOXB3, KIF13A, DYNLT3, MS4A7, FAM168A, NRP1, RICTOR, SPG21, PXDC1, UBTD2, MTSS1, RIOX2, TLE2, PLK2, ZNF436, PARP11, CTSZ, SUMO1, ERF, CTSD, SLC15A3, MMP19, MB21D2, FAM168B, PAXBP1, LPGAT1, CTSF, RBM26, GABRE, OTUD4, TGDS, UBXN6, ARHGAP18, ANKFY1, PRKAB2, SMAD7, SECISBP2L, AMOTL2, TSHZ3, C6orf62, ICMT, EHD1, CCDC93, BRD4, FABP4, CRTC2, HDGFL3, TRIM33, ANGPTL1, THY1, APPBP2, ELL, BST2, GTF2E2, FEM1C, SLC33A1, P4HA1, ZDHHC3, PELI1, MOB1A, TNFRSF10D, LMBR1, PDHB, ZNFX1, SESN3, GALC, CEP170, HIGD1A, DNAJC9, HSPB6, EDIL3, HSPA13, ZNF512B, HSP90AA1, TXN, PLAAT3, HPS5, NAP1L4, BCL10, ARL16, PECAM1, FASTK, EIF2AK2, B3GALNT2, IP6K2, GOLPH3, GOLGA3, CPPED1, ZNF24, ACIN1, GASK1B, XPO6, WDR47, POLR3GL, ACADL, CKB, CHPF, FOXRED2, HDX, FLCN, APOLD1, DNAJC27, CEP104, MTMR10, DDHD1, DGAT1, XRCC1, IGFBP5, HNRNPA0, SOX4, RAD21, ADAMTS2, NOL10, LRRC41, RETSAT, RASSF1, ZNF800, SAA2-SAA4, RUSF1, DENND5B, CMC4, ERO1B, LATS2, TMEM100, C21orf91, NSMCE3, FBXO31, CDCA7L, KIF7, OVGP1, CAVIN2, TXN2, PHLDA1, TIMM9, VCAN, WIPF1, NPAT, TRPS1, TMEM9, ZNF395, MRTFA, JCAD, TBL1XR1, MAP3K5, CXCL8, KHDC4, SLC35H1, TRAPPC8, MYO19, PPP1R12A, ZNF281, DHCR24, CSNK1G1, C1QC, LRP11, PDCD7, CORO6, ADGRL1, PIGA, RPS6KA5, PKM, SNAPC5, THOC5, SIGIRR, SNTB1, ADAM12, DPP9, FAM219B, CALHM2, SIRT2, LSM12, NR4A2, ADH1C, C2CD2, LITAF, CCL4, EOGT, THBD, SLC2A13, KRAS, VPS41, DOCK9, TTI2, ATXN1, ERGIC2, TPSAB1, MELTF, AP1G1, HMGCS1, HMGN1, MT1A, ZNF117, SLC38A1, KCTD9, DPH3, ISG15, SAYSD1, MTMR4, COX11, KYAT3, MTCH1, PARL, ZNF44, FAM13A, ZFTA, RALGPS2, BRD10, PTGR3, RFTN1, GSK3B, QNG1, REPS1, ANKRD44, MRPL16, SEL1L, CSRP2, NAIP, IRGQ, GNS, NMRAL1, SETD3, ANXA2, RUNX1, VAMP4, PCED1A, ZFYVE1, IQCN, LUM, TMEM131, POLD4, PPP1R3B, METTL4, MICU1, SESTD1, NSD3, ZNF787, PNPLA7, YWHAQ, MAP4K5, AFAP1, LNPK, CHI3L1, RPS10, DEDD, CXCL2, FKBP15, RC3H1, MYO5A, DCUN1D5, CERS2, AP3D1, FGL2, TM9SF1, POLR1F, PMVK, TASP1, CEBPD, HDAC5, FNIP1, MAGT1, DHX36, SRSF1, RGS1, MRPL27, CDC42BPB, HSPBP1, MID1, MORC4, FRYL, COL4A1, NTM, CCN1, ZC3H7A, CCL3, HDDC3, CD83, PDE4C, MYO1B, WLS, RBBP9, CREG1, SSRP1, RERG, GTF3C1, CSNK1E, RNF38, RPL17, NDRG1, PER1, ATE1, HIBADH, SNX19, KDM5C, SF3A1, ERG28, NTN4, SYBU, KLF7, LYPLA1, MYDGF, EVI5, ATP6V1D, CCDC186, HECTD3, MEA1, BLTP2, MAF, NRDE2, ALG14, RGS5, ACSL1, ACTB, PTRHD1, NDST2, AGAP5, CSTF2T, CD163, SSBP3, COMMD2, NOP2, KIF3A, ETV5, TFB2M, GTF2A1, ZC3H4, OTUD1, PDAP1, C19orf12, XCL2, FLII, DENND2B, KAT2A, LPAR6, ABCA10, FSTL1, PTK2, ISY1, DVL2, CHML, GPR75-ASB3, GPX1, PDE4DIP, SLC35B3, FOXJ3, POMGNT2, FBXL4, BTNL9, TLN1, IGF1, SPAG7, GLIS3, CCT4, MZT2A, MGP, ARHGEF2, CDR2, SGPP1, PTGES3, SARAF, CAMK2D, SERTAD3, OPHN1, AGO2, C1QTNF2, LPCAT1, MUSTN1, TRA2A, LIMS2, ETF1, PLXNB2, SOS2, RGMB, DERL2, CBX7, C1QTNF3, CUL3, TGFB3, ZNF519, ZNF692, EPRS1, C4orf46, MT2A, DDIT3, PSD3, AMFR, RTTN, IFI27, TCEA1, IRS1, MCM6, H2BC21, NOA1, PLBD1, NREP, MPV17, FILIP1L, TNFRSF10B, TCTN3, AUP1, CYB5R3, LRIG1, BAP1, SSBP2, FXR2, TYSND1, DENND6A, TUT4, RTL5, CSRP1, COPS9, PARP9, ASCC2, JMJD8, COL6A1, STING1, COL5A3, KIAA0040, POLE, VEZF1, KLHL28, PJA1, CIAO2A, LPL, PTGIS, NNMT, GBA1, ANGPTL5, INTS11, ZNF322, DLG4, RPS2, PHKG1, KDELR2, HSPA9, C2CD3, CH25H, IGFBP3, TRIM11, RB1CC1, PGRMC2, AKT1, BCAT1, ICAM1, PLIN2, FBXW7, TWF2, SMAD2, CBX4, TINF2, TMCO4, QDPR, TBC1D10A, CHEK2, MRC1, HSPG2, CKAP5, RRAGC, GATD1, ADA, NMB, EZR, GUSB, DPAGT1, PEAK1, ALDH1L2, ARAP1, INTS4, PEG3, DCLK1, ZNF75D, CPEB1, CWC15, SRA1, CDKN1C, PWWP2A, SPRYD3, ODC1, APOD, RUNX3, KCNT2, LATS1, RDH11, R3HDM4, HMCN1, VCPKMT, MLF2, MACROH2A1, GATAD2B, ABCB4, ACYP1, SYTL4, CDC50B, RBM12B, TASOR, TIFA, CASP1, SH3YL1, GAK, GSTA4, COL12A1, BMP4, TPP1, MRPL13, TFPI2, GDF10, DOCK6, DOCK4, NDC1, RANBP10, HAS1, PRAF2, HILPDA, LIFR, C5AR1, ZNF521, MGAT4B, RNF6, SEC16A
